Source: Rummagene, which extracts columns of genes from supplementary tables. Genes are given as human symbols even where the study used another organism, and not in the table's order.

Genes (10): CST3, CST2, CST6, CST8, CST1, CSTB, CST5, CST4, CST7, CSTA
Column: or-42-01-0189.nxml--Unnamed_0
Caption: of survival analyses of the CST genes are presented in Figs. 4A-J, 5A-J and **Table I**  Prognostic values of CST gene expression in patients with hepatitis B virus-related hepatocellular carcinoma from the GSE14520 datasetGene expressionCST1LowHighCST2CST3CST4CST5CST6CST7CST8CSTACSTB

Paper: PMC6549101
